Paper: PMC9888347 (part 2 of 4)
Source: Rummagene, which extracts columns of genes from supplementary tables. Genes are given as human symbols even where the study used another organism, and not in the table's order.

Column: 41375_2023_1824_MOESM3_ESM.xlsx-7-gene
Caption: To unravel the biological underpinnings, we performed scRNA-seq on the BAL sample including 6,04**2**  Supplementary Table 2
Genes (1792): AAK1, ABCB1, ABCD2, ABI1, ABI3, ABLIM1, ACP5, ACTA2, ACTB, ACTG1, ACTN1, ACTN4, ACTR3, ADA, ADA2, ADAM10, ADAM19, ADAMTS6, ADAR, ADARB1, ADD3, ADGRE5, ADGRG5, ADI1, ADRB2, ADSL, ADTRP, AFDN, AFF1, AGMAT, AGO2, AGTRAP, AHI1, AHNAK, AHR, AIF1, AIM2, AKAP13, AKAP5, AKIP1, AKNA, AKT3, ALKBH7, ALOX5AP, AMD1, ANK3, ANKFY1, ANKRD12, ANKRD28, ANKRD39, ANKRD55, ANP32B, ANP32E, ANTXR2, ANXA1, ANXA2, ANXA5, ANXA6, AOAH, AP2S1, AP3M2, APEX1, APLP2, APOBEC3C, APOBEC3G, APOBEC3H, APOC1, APOE, APOL1, APOL2, APOL3, APOL6, APOLD1, APRT, AQP3, ARAP2, ARF5, ARHGAP25, ARHGAP26, ARHGAP30, ARHGDIB, ARHGEF12, ARHGEF3, ARID4B, ARID5A, ARID5B, ARL2BP, ARL3, ARL4A, ARL4C, ARL5B, ARL6IP1, ARL6IP5, ARL6IP6, ARLN, ARMH1, ARPC1B, ARPC2, ARPC3, ARPC4, ARPC5, ARPP19, ASAP1, ATF4, ATL3, ATM, ATOSA, ATOX1, ATP10A, ATP13A3, ATP1A1, ATP1B1, ATP2B1, ATP2B4, ATP5F1A, ATP5F1E, ATP5MC2, ATP5MG, ATP5PB, ATP5PD, ATP5PO, ATP6V0A1, ATP8B2, ATRX, ATXN1, AUTS2, AZI2, B3GALT2, B3GNT2, BACH1, BACH2, BAG1, BATF, BAX, BAZ1A, BBLN, BCL2, BCL2L1, BCL2L11, BCL2L14, BCL3, BCL7C, BEX2, BEX3, BEX4, BHLHE40, BICDL1, BIN1, BIN2, BIRC3, BLOC1S1, BLZF1, BRCA2, BRK1, BST2, BTBD6, BTF3, BTG1, BTG2, BTG3, BTN3A2, BTN3A3, C12orf57, C12orf75, C16orf54, C1GALT1, C1QA, C1QB, C1QBP, C1orf162, C21orf91, C3AR1, CACYBP, CALCOCO2, CALM1, CALM2, CALM3, CAMK2N1, CAPG, CAPNS1, CAPZB, CARD11, CARD16, CARHSP1, CARS1, CASK, CASP1, CASP10, CASP3, CASP4, CASP7, CASS4, CAST, CBLB, CBR1, CCDC107, CCDC117, CCDC141, CCDC167, CCDC50, CCDC69, CCDC71L, CCL20, CCL3, CCL4, CCL4L2, CCL5, CCM2, CCND2, CCNG2, CCNI, CCNL1, CCR1, CCR2, CCR4, CCR5, CCR6, CCR7, CD164, CD2, CD200R1, CD226, CD247, CD27, CD274, CD28, CD2BP2, CD300A, CD38, CD3D, CD3G, CD4, CD40LG, CD44, CD46, CD47, CD48, CD52, CD53, CD55, CD58, CD59, CD6, CD63, CD69, CD7, CD70, CD74, CD79B, CD81, CD82, CD84, CD8A, CD8B, CD8B2, CD9, CD96, CD99, CDC14A, CDC25B, CDC42, CDC42EP3, CDC42SE1, CDC42SE2, CDCA7, CDIP1, CDK6, CDKN1B, CDKN2D, CDR2, CEACAM1, CEBPB, CEBPD, CELF2, CEMIP2, CENPX, CEP55, CERK, CERS6, CFAP68, CFL1, CFL2, CFLAR, CGAS, CHCHD10, CHD7, CHD9, CHI3L2, CHMP2A, CHMP3, CHMP5, CHN1, CHST11, CHST12, CHST7, CHSY1, CHURC1, CIITA, CISD1, CISH, CITED2, CITED4, CKLF, CLDND1, CLEC2B, CLEC2D, CLIC3, CLNS1A, CLSTN1, CLU, CMC2, CMIP, CMPK1, CMPK2, CMSS1, CMTM6, CMTM7, CMTM8, CMTR1, CNIH1, CNN2, CNOT6L, CNP, CORO1A, CORO1B, COTL1, COX17, COX20, COX4I1, COX5A, COX6B1, COX6C, COX7C, COX8A, CPNE7, CREG1, CREM, CRIM1, CRIP1, CRIP2, CRTAM, CRTAP, CRTC3, CRYBG1, CSF1, CSF2, CSGALNACT1, CSGALNACT2, CSNK1G2, CST3, CST7, CSTB, CTBS, CTLA4, CTSA, CTSB, CTSC, CTSD, CTSH, CTSL, CTSS, CTSW, CTSZ, CUL9, CXCL10, CXCL13, CXCR3, CXCR4, CXCR6, CYB5R3, CYBC1, CYLD, CYP20A1, CYRIB, CYSLTR1, CYTH4, CYTIP, D2HGDH, DAD1, DAPK2, DAPP1, DBN1, DBNL, DCAF7, DCP2, DCXR, DDB2, DDHD1, DDIT4, DDX18, DDX21, DDX24, DDX3X, DDX60, DDX60L, DEGS1, DEK, DENND1B, DENND2D, DESI1, DGKA, DGKD, DGKH, DGKZ, DGLUCY, DHRS3, DHRS7, DHX58, DIAPH1, DNAJA1, DNAJB6, DNAJC13, DNAJC4, DNASE1, DNPH1, DOCK5, DOCK8, DOK2, DOP1A, DPP4, DPYD, DPYSL2, DRAP1, DSE, DTHD1, DTNBP1, DTX3L, DUSP16, DUSP2, DUSP4, DUSP5, DUSP6, DYNLL1, DYNLRB1, DYNLT1, DYNLT3, DZIP3, E2F3, EBPL, ECE1, ECI1, EEA1, EEF1A1, EEF1B2, EEF1D, EEF2, EFHD2, EFR3A, EHD4, EID1, EIF1, EIF1AY, EIF2AK2, EIF2S3, EIF3E, EIF3F, EIF3H, EIF3I, EIF3K, EIF3L, EIF4A2, EIF4B, EIF4E3, EIF5, ELF1, ELK3, ELK4, ELMO1, ELOVL6, EMB, EMC2, EML4, EMP3, ENDOD1, ENO1, ENTPD1, EOMES, EPB41, EPS15, EPSTI1, ERAP2, ERI1, ERICH3, ERMP1, ERN1, ESD, ESF1, ETFB, ETHE1, ETNK1, ETS1, ETV6, ETV7, EVA1B, EVI2A, EVI2B, EVL, EXOSC9, EZR, F2R, F5, FABP4, FABP5, FAM110A, FAM177A1, FAM184A, FAM241A, FAM3C, FAM89A, FAM89B, FAM8A1, FANK1, FAS, FASLG, FAU, FBLN5, FBLN7, FBXO6, FBXO7, FCER1G, FCGR3A, FCHSD2, FCMR, FCRL3, FDFT1, FGFBP2, FHIT, FKBP11, FKBP1A, FKBP5, FLNA, FLOT1, FLT3LG, FMR1, FNBP1, FNDC3B, FOSL2, FOXO1, FOXP1, FOXP3, FRMD4B, FTH1, FTL, FURIN, FUT7, FUT8, FXYD5, FYB1, FYN, G3BP2, G6PD, GAB3, GABARAPL1, GABARAPL2, GABPB1, GADD45A, GADD45B, GADD45G, GALM, GALNT1, GALNT10, GALNT2, GAPDH, GBP1, GBP2, GBP3, GBP4, GBP5, GCA, GCH1, GCHFR, GCNT1, GCNT2, GDE1, GIMAP1, GIMAP2, GIMAP4, GIMAP5, GIMAP6, GIMAP7, GIMAP8, GK, GK5, GLCCI1, GLIPR1, GLIPR2, GLOD4, GLRX, GLS, GLUL, GMFG, GNA15, GNAI2, GNAQ, GNAS, GNB4, GNG5, GNGT2, GNL3, GNLY, GNPDA1, GNPTAB, GOLGA4, GOLGA8A, GOLGA8B, GOLGB1, GOLIM4, GPBP1, GPR155, GPR171, GPR174, GPR180, GPR183, GPR34, GPRIN3, GPSM3, GPX4, GPX7, GRAMD1B, GRAP2, GRK6, GSDMD, GSE1, GSTK1, GSTP1, GTF2I, GTF3C6, GTPBP1, GXYLT1, GYPC, GZMA, GZMB, GZMH, GZMK, GZMM, H1-4, H2AC20, H2AJ, H3-3B, H4C3, HABP4, HAPLN3, HAUS3, HAVCR2, HCST, HDAC7, HDIP1, HDLBP, HEBP2, HELB, HELZ2, HERC5, HERC6, HERPUD1, HEXD, HIF1A, HINT1, HIPK1, HIPK2, HIVEP2, HLA-A, HLA-B, HLA-C, HLA-DMA, HLA-DMB, HLA-DPA1, HLA-DPB1, HLA-DQA1, HLA-DQB1, HLA-DRA, HLA-DRB1, HLA-E, HLA-F, HLF, HM13, HMGA1, HMGB1, HMGN2, HNRNPA0, HNRNPA1, HNRNPA3, HNRNPAB, HNRNPDL, HNRNPH1, HNRNPLL, HOPX, HOXB2, HP1BP3, HPGD, HPRT1, HRH2, HS3ST3B1, HSH2D, HSP90AA1, HSP90AB1, HSPA1A, HSPA5, HSPA8, HSPB1, HSPD1, HSPE1, HTATIP2, HTATSF1, HTRA1, ICA1, ICAM2, ICOS, ID2, ID3, IDH2, IDH3A, IDI1, IDS, IER2, IER5, IFI16, IFI27, IFI27L2, IFI35, IFI44, IFI44L, IFI6, IFIH1, IFIT1, IFIT2, IFIT3, IFIT5, IFITM1, IFITM2, IFITM3, IFNAR2, IFNG, IFNGR2, IGBP1, IGF2R, IGFBP4, IKBKE, IKZF2, IKZF3, IKZF4, IL10, IL10RA, IL12RB2, IL15RA, IL17RE, IL18R1, IL1R1, IL1R2, IL23R, IL27RA, IL2RA, IL2RB, IL2RG, IL32, IL4I1, IL6R, IL6ST, IL7R, IMPDH2, INPP4B, INPP5D, INPP5F, IPCEF1, IQGAP1, IQGAP2, IRF1, IRF2, IRF2BP2, IRF4, IRF7, IRF8, IRF9, ISG15, ISG20, ITGA1, ITGA2, ITGA4, ITGA6, ITGAL, ITGB1, ITGB1BP1, ITGB7, ITM2A, ITM2B, ITM2C, ITPR1, IVNS1ABP, JAK2, JAKMIP2, JAML, JARID2, JMJD1C, JPT1, JUN, JUNB, JUND, KAT2B, KDM5A, KDM5B, KDM6A, KDM7A, KDSR, KIAA0040, KIAA0319L, KIF21A, KIF5C, KLF13, KLF2, KLF3, KLF6, KLHL5, KLRB1, KLRC1, KLRC2, KLRC4, KLRD1, KLRG1, KMT2A, KPNB1, KRTCAP2, L3HYPDH, L3MBTL3, LACTB, LAG3, LAIR1, LAIR2, LAMP3, LAMTOR4, LAP3, LAPTM4B, LAPTM5, LAT, LAX1, LAYN, LBH, LCK, LCP1, LDHA, LDHB, LDLRAD4, LDLRAP1, LEF1, LEPROT, LEPROTL1, LFNG, LGALS1, LGALS3, LGALS3BP, LGALS8, LGALS9, LIMA1, LIMD2, LIMS1, LITAF, LIX1L, LMNA, LMNB1, LMO4, LNPEP, LPAR6, LPCAT4, LPIN1, LPIN2, LPP, LPXN, LRBA, LRRC2, LRRC28, LRRC75A, LRRC8D, LRRFIP1, LSR, LST1, LTA, LTB, LY6E, LY96, LYAR, LYSMD2, LYST, LYZ, LZTS1, M6PR, MACF1, MAD1L1, MAF, MAGEH1, MAL, MAML2, MAN1C1, MAP2K2, MAP3K1, MAP3K8, MAP4, MAPK13, MAPKAPK3, MAST4, MAT2B, MATK, MAZ, MBD2, MBD5, MBNL2, MCL1, MCOLN2, MCTP2, MCUB, MDFIC, MDM2, ME2, MED15, MEF2A, METRNL, METTL26, METTL8, METTL9, MFHAS1, MGAT4A, MGST2, MGST3, MIA3, MICB, MIER1, MIF, MIS18BP1, MKNK2, MKRN1, MLKL, MNAT1, MORC3, MORF4L1, MPC1, MPG, MPHOSPH9, MPST, MREG, MRFAP1, MRPL33, MRPS15, MRPS33, MRPS6, MSC, MSL3, MSMO1, MSN, MT-ATP6, MT-CO1, MT-CO2, MT-CO3, MT-CYB, MT-ND1, MT-ND2, MT-ND3, MT-ND4, MT-ND4L, MT-ND5, MT1E, MT1F, MT2A, MTERF4, MTF2, MTHFD2, MTX3, MVP, MX1, MX2, MXD1, MXD4, MXI1, MYADM, MYBL1, MYC, MYD88, MYL12A, MYL12B, MYL6, MYL6B, MYO1E, MYO1F, MYO5A, MZB1, MZT2A, N4BP1, N4BP2L2, NAA25, NABP1, NACA, NAMPT, NAP1L1, NAP1L4, NAPA, NAPG, NARF, NASP, NBDY, NBN, NCDN, NCF1, NCF4, NCKAP1L, NCOA3, NCOR1, NCR3, NDC80, NDFIP1, NDRG1, NDUFA12, NDUFA9, NDUFB2, NDUFB9, NDUFC1, NDUFV2, NECAP2, NEDD9, NELL2, NETO2, NEXN, NF1, NFATC3, NFE2L3, NFKB1, NFKB2, NFKBIA, NFKBIZ, NHP2, NIBAN1, NICOL1, NIN, NINJ2, NKG7, NLRC5, NLRP2, NMI, NOP10, NOP53, NOP58, NOSIP, NPC2, NPDC1, NPM1, NR1D1, NR1D2, NR3C1, NRIP1, NSA2, NSD3, NSF, NSMCE1, NT5C, NT5C3A, NUB1, NUCB2, NUCKS1, NUCLEOLIN, OAS1, OAS2, OAS3, OASL, OAZ1, OCIAD2, ODC1, ODF2L, OGFR, OPTN, ORMDL3, OSBPL8, OTOF, OTUD1, OTUD4, OTUD5, OTULIN, OXNAD1, P2RX5, P2RY10, PABPC1, PABPC4, PACSIN1, PAG1, PAIP2, PAK2, PARP10, PARP11, PARP12, PARP14, PARP4, PARP8, PARP9, PASK, PATL2, PAXX, PBDC1, PBXIP1, PCGF5, PCID2, PCMT1, PCNP, PCSK1N, PCSK7, PCYOX1L, PDCD1, PDCD4, PDCD5, PDE3B, PDE4B, PDE4DIP, PDE7A, PDIA6, PEBP1, PECAM1, PERP, PFDN5, PFN1, PGAM1, PGAP1, PGD, PGLS, PGM2L1, PHACTR2, PHB2, PHF11, PHLDA1, PHPT1, PHTF2, PI4K2B, PIK3AP1, PIK3IP1, PILRB, PIM1, PIM2, PIM3, PIP4K2A, PKIA, PKIG, PKM, PLAAT3, PLAAT4, PLAC8, PLAT, PLCB1, PLCG2, PLEC, PLEK, PLEKHA1, PLEKHA5, PLEKHO1, PLIN2, PLP2, PLPP1, PLSCR1, PLXND1, PMAIP1, PMF1, PML, PNISR, PNN, PNPT1, PNRC1, POU2F2, PPA1, PPARG, PPDPF, PPIA, PPIB, PPM1G, PPM1K, PPP1CA, PPP1CB, PPP1CC, PPP1R12A, PPP1R14B, PPP1R18, PPP2R2A, PPP2R2B, PPP2R5C, PPP3CA, PPP6R2, PRDM1, PRDM2, PRDX1, PRDX2, PRDX5, PRDX6, PREX1, PRF1, PRKCA, PRKCB, PRKCH, PRKD2, PRKX, PRMT2, PRPF38B, PRR5, PRRC2B, PRXL2C, PSAP, PSIP1, PSMA1, PSMA3, PSMA4, PSMA5, PSMA6, PSMB10, PSMB3, PSMB8, PSMB9, PSME1, PSME2, PTGDR, PTGER2, PTGER4, PTGES3, PTK2B, PTMA, PTMS, PTP4A3, PTPN1, PTPN11, PTPN13, PTPN2, PTPN22, PTPN4, PTPN6, PTPRA, PTPRC, PTPRJ, PTPRN2, PTRHD1, PTTG1, PXK, PXN, PYCARD, PYHIN1, PYURF, QKI, R3HDM4, RAB11FIP1, RAB27A, RAB29, RAB33A, RAB3GAP1, RABAC1, RABGAP1L, RAC2, RACK1, RAD9A, RALA, RALGDS, RAP1A, RAP1B, RAP2B, RASGEF1B, RASGRP1, RASGRP2, RASGRP3, RASSF1, RBBP6, RBCK1, RBIS, RBL2, RBM3, RBM38, RBPJ, RCAN3, RDH10, REEP3, REEP5, RELB, RERE, RETREG1, REXO2, RFLNB, RGCC, RGL4, RGS1, RGS10, RGS16, RHBDF2, RHOA, RHOF, RHOG, RHOH, RIGI, RIN3, RIPOR2, RNASET2, RNF145, RNF149, RNF167, RNF19A, RNF213, RNH1, RORA, RORC, RPAP2, RPL10, RPL10A, RPL11, RPL12, RPL13, RPL13A, RPL14, RPL15, RPL17, RPL18, RPL18A, RPL19, RPL21, RPL22, RPL23, RPL23A, RPL24, RPL26, RPL27, RPL27A, RPL28, RPL29, RPL3, RPL30, RPL31, RPL32, RPL34, RPL35, RPL35A, RPL36, RPL36A, RPL37, RPL37A, RPL38, RPL39, RPL39L, RPL4, RPL41, RPL5, RPL6, RPL7, RPL7A, RPL8, RPL9, RPLP0, RPLP1, RPLP2, RPS10, RPS11, RPS12, RPS13, RPS14, RPS15, RPS15A, RPS16, RPS17, RPS18, RPS19, RPS2, RPS20, RPS21, RPS23, RPS24, RPS25, RPS26, RPS27, RPS27A, RPS27L, RPS28, RPS29, RPS3, RPS3A, RPS4X, RPS4Y1, RPS5, RPS6, RPS6KA5, RPS7, RPS8, RPS9, RPSA, RRBP1, RSAD2, RSL1D1, RSL24D1, RTKN2, RTP4, RTRAF, RUNX1, RUNX3, RYBP, S100A10, S100A11, S100A4, S100A6, S100A9, S100PBP, S1PR1, S1PR4, SAMD1, SAMD3, SAMD9, SAMD9L, SAMHD1, SAMSN1, SAP30, SARAF, SASH3, SAT1, SATB1, SBDS, SBK1, SCARB2, SCLT1, SCML1, SCML4, SDC4, SDCBP, SDF4, SEC11A, SEC14L1, SEC24D, SEC62, SELENOM, SELL, SELPLG, SEM1, SEPTIN1, SEPTIN11, SEPTIN7, SERF2, SERINC5, SERP1, SERPINB1, SERPINB6, SERPINB9, SESN1, SESN3, SETD1B, SETX, SFMBT2, SFT2D1, SGTB, SH2D1A, SH2D2A, SH3BGRL, SH3BGRL3, SH3KBP1, SH3YL1, SHFL, SHMT2, SIRPG, SIRT2, SIT1, SKAP2, SLA, SLA2, SLAMF1, SLAMF7, SLC12A6, SLC16A1, SLC18B1, SLC25A24, SLC25A28, SLC25A3, SLC25A5, SLC25A6, SLC27A2, SLC2A3, SLC2A4RG, SLC35E3, SLC38A1, SLC39A10, SLC40A1, SLC4A10, SLC4A7, SLC5A3, SLC66A3, SLC75A1, SLC7A5, SLFN12, SLFN12L, SLFN5, SMAD3, SMAP2, SMARCA2, SMARCA5, SMC1A, SMC4, SMCHD1, SMCO4, SMDT1, SMG1, SMOX, SMS, SNRPF, SNX18, SNX2, SNX6, SNX9, SOBP, SOCS1, SOCS2, SOCS3, SOD1, SOD2, SORL1, SOS1, SOX4, SP100, SP110, SP140, SP140L, SPART, SPATS2L, SPINT2, SPN, SPOCK2, SPPL2A, SPRY1, SPTAN1, SPTBN1, SPTLC2, SQLE, SQOR, SQSTM1, SREBF2, SRGAP2, SRGAP2C, SRGAP3, SRGN, SRI, SRPK2, SRSF7, SSB, SSBP4, SSR2, ST13, ST3GAL5, ST8SIA1, STAG3, STAM, STAP1, STAT1, STAT2, STAT3, STAT4, STAU1, STING1, STK17A, STN1, STOM, STT3B, STX11, STX17, STX3, STYK1, SUB1, SUPT3H, SUSD3, SVIP, SYNE2, SYNE3, SYNJ2, SYNM, SYNRG, SYPL1, SYTL2, SYTL3, TAB2, TAF4B, TAGAP, TAGLN2, TALDO1, TANK, TAP1, TAP2, TAPBP, TARBP1, TARS3, TASL, TBC1D1, TBC1D10C, TBC1D4, TBCA, TBCB, TBCD, TBX21, TBXAS1, TC2N, TCAF1, TCEA3, TCEAL4, TCF7, TDRD3, TDRD7, TENT4A, TENT5C, TERF2IP, TES, TESPA1, TFRC, TGFB1, TGFBR2, THADA, THEM4, THEMIS, THOC3, TIGIT, TIMD4, TIMP1, TIPARP, TIPIN, TKT, TLE1, TLE5, TLK1, TLN1, TMBIM6, TMED8, TMEM123, TMEM126B, TMEM140, TMEM154, TMEM170A, TMEM258, TMEM50A, TMEM65, TMIGD2, TMPO, TMSB10, TMSB4X, TMT1A, TMX1, TNF, TNFAIP3, TNFAIP8, TNFRSF14, TNFRSF18, TNFRSF1B, TNFRSF25, TNFRSF4, TNFRSF9, TNFSF10, TNFSF12, TNFSF13B, TNFSF14, TNFSF8, TNIK, TNIP3, TNK2, TOMM20, TOMM7, TOP1, TOX, TOX2, TP53INP1, TPD52, TPM3, TPM4, TPP1, TPST2, TPT1, TRABD2A, TRADD, TRAF3IP3, TRAF5, TRAFD1, TRAK2, TRAM1, TRANK1, TRAPPC6A, TRAT1, TRIB2, TRIM14, TRIM21, TRIM22, TRIM25, TRIM26, TRIM38, TRIM5, TRIM56, TRIM69, TRPC4AP, TRPS1, TSC22D3, TSHZ2, TSPAN14, TSPAN2, TSPAN5, TSPO, TSTD1, TTC16, TTC39B, TTC39C, TTN, TUBA1A, TUBA1B, TUBA1C, TUBA4A, TUBB4B, TULP4, TUT7, TXK, TXN, TXNDC17, TXNIP, TYMP, TYROBP, UBA52, UBA6, UBALD2, UBB, UBC, UBE2B, UBE2E3, UBE2L6, UBE2N, UBR2, UBXN4, UCP2, UGCG, UGP2, UPP1, UQCRB, UQCRH, URI1, USP1, USP11, USP15, USP18, USP25, USP28, USP36, UTRN, UXS1, UXT, VAMP4, VAMP5, VAMP8, VAV3, VCP, VCPIP1, VIM, VMP1, VPS37B, VSIR, WARS1, WASHC4, WDFY1, WDFY2, WDR1, WIPF1, XAF1, XBP1, XCL1, XCL2, XIAP, XRN1, YARS1, YBX1, YBX3, YEATS2, YPEL1, YPEL2, YPEL3, YPEL5, YWHAB, YWHAH, YWHAQ, ZBP1, ZBTB16, ZBTB20, ZBTB32, ZBTB38, ZBTB7A, ZC2HC1A, ZC3H12D, ZC3H7A, ZC3HAV1, ZCCHC17, ZCCHC2, ZEB2, ZFP36L1, ZFP36L2, ZMAT1, ZNF101, ZNF107, ZNF207, ZNF267, ZNF292, ZNF652, ZNF683, ZNF791, ZNFX1, ZNRF1, ZNRF2, ZYX

Column: 41375_2023_1824_MOESM3_ESM.xlsx-7-ENSEMBL_ID
Caption: To unravel the biological underpinnings, we performed scRNA-seq on the BAL sample including 6,04**2**  Supplementary Table 2
Genes (1780): AAK1, ABCB1, ABCD2, ABI1, ABI3, ABLIM1, ACP5, ACTA2, ACTB, ACTG1, ACTN1, ACTN4, ACTR3, ADA, ADA2, ADAM10, ADAM19, ADAMTS6, ADAR, ADARB1, ADD3, ADGRE5, ADGRG5, ADI1, ADRB2, ADSL, ADTRP, AFDN, AFF1, AGMAT, AGO2, AGTRAP, AHI1, AHNAK, AHR, AIF1, AIM2, AKAP13, AKAP5, AKIP1, AKNA, AKT3, ALKBH7, ALOX5AP, AMD1, ANK3, ANKFY1, ANKRD12, ANKRD28, ANKRD39, ANKRD55, ANP32B, ANP32E, ANTXR2, ANXA1, ANXA2, ANXA5, ANXA6, AOAH, AP2S1, AP3M2, APEX1, APLP2, APOBEC3C, APOBEC3G, APOBEC3H, APOC1, APOE, APOL1, APOL2, APOL3, APOL6, APOLD1, APRT, AQP3, ARAP2, ARF5, ARHGAP25, ARHGAP26, ARHGAP30, ARHGDIB, ARHGEF12, ARHGEF3, ARID4B, ARID5A, ARID5B, ARL2BP, ARL3, ARL4A, ARL4C, ARL5B, ARL6IP1, ARL6IP5, ARL6IP6, ARLN, ARMH1, ARPC1B, ARPC2, ARPC3, ARPC4, ARPC5, ARPP19, ASAP1, ATF4, ATL3, ATM, ATOSA, ATOX1, ATP10A, ATP13A3, ATP1A1, ATP1B1, ATP2B1, ATP2B4, ATP5F1A, ATP5F1E, ATP5MC2, ATP5MG, ATP5PB, ATP5PD, ATP5PO, ATP6V0A1, ATP8B2, ATRX, ATXN1, AUTS2, AZI2, B3GALT2, B3GNT2, BACH1, BACH2, BAG1, BATF, BAX, BAZ1A, BBLN, BCL2, BCL2L1, BCL2L11, BCL2L14, BCL3, BCL7C, BEX2, BEX3, BEX4, BHLHE40, BICDL1, BIN1, BIN2, BIRC3, BLOC1S1, BLZF1, BRCA2, BRK1, BST2, BTBD6, BTF3, BTG1, BTG2, BTG3, BTN3A2, BTN3A3, C12orf57, C12orf75, C16orf54, C1GALT1, C1QA, C1QB, C1QBP, C1orf162, C21orf91, C3AR1, CACYBP, CALCOCO2, CALM1, CALM2, CALM3, CAMK2N1, CAPG, CAPNS1, CAPZB, CARD11, CARD16, CARHSP1, CARS1, CASK, CASP1, CASP10, CASP3, CASP4, CASP7, CASS4, CAST, CBLB, CBR1, CCDC107, CCDC117, CCDC141, CCDC167, CCDC50, CCDC69, CCDC71L, CCL20, CCL3, CCL4, CCL4L2, CCL5, CCM2, CCND2, CCNG2, CCNI, CCNL1, CCR1, CCR2, CCR4, CCR5, CCR6, CCR7, CD164, CD2, CD200R1, CD226, CD247, CD27, CD274, CD28, CD2BP2, CD300A, CD38, CD3D, CD3G, CD4, CD40LG, CD44, CD46, CD47, CD48, CD52, CD53, CD55, CD58, CD59, CD6, CD63, CD69, CD7, CD70, CD74, CD79B, CD81, CD82, CD84, CD8A, CD8B, CD8B2, CD9, CD96, CD99, CDC14A, CDC25B, CDC42, CDC42EP3, CDC42SE1, CDC42SE2, CDCA7, CDIP1, CDK6, CDKN1B, CDKN2D, CDR2, CEACAM1, CEBPB, CEBPD, CELF2, CEMIP2, CENPX, CEP55, CERK, CERS6, CFAP68, CFL1, CFL2, CFLAR, CGAS, CHCHD10, CHD7, CHD9, CHI3L2, CHMP2A, CHMP3, CHMP5, CHN1, CHST11, CHST12, CHST7, CHSY1, CHURC1, CIITA, CISD1, CISH, CITED2, CITED4, CKLF, CLDND1, CLEC2B, CLEC2D, CLIC3, CLNS1A, CLSTN1, CLU, CMC2, CMIP, CMPK1, CMPK2, CMSS1, CMTM6, CMTM7, CMTM8, CMTR1, CNIH1, CNN2, CNOT6L, CNP, CORO1A, CORO1B, COTL1, COX17, COX20, COX4I1, COX5A, COX6B1, COX6C, COX7C, COX8A, CPNE7, CREG1, CREM, CRIM1, CRIP1, CRIP2, CRTAM, CRTAP, CRTC3, CRYBG1, CSF1, CSF2, CSGALNACT1, CSGALNACT2, CSNK1G2, CST3, CST7, CSTB, CTBS, CTLA4, CTSA, CTSB, CTSC, CTSD, CTSH, CTSL, CTSS, CTSW, CTSZ, CUL9, CXCL10, CXCL13, CXCR3, CXCR4, CXCR6, CYB5R3, CYBC1, CYLD, CYP20A1, CYRIB, CYSLTR1, CYTH4, CYTIP, D2HGDH, DAD1, DAPK2, DAPP1, DBN1, DBNL, DCAF7, DCP2, DCXR, DDB2, DDHD1, DDIT4, DDX18, DDX21, DDX24, DDX3X, DDX60, DDX60L, DEGS1, DEK, DENND1B, DENND2D, DESI1, DGKA, DGKD, DGKH, DGKZ, DGLUCY, DHRS3, DHRS7, DHX58, DIAPH1, DNAJA1, DNAJB6, DNAJC13, DNAJC4, DNASE1, DNPH1, DOCK5, DOCK8, DOK2, DOP1A, DPP4, DPYD, DPYSL2, DRAP1, DSE, DTHD1, DTNBP1, DTX3L, DUSP16, DUSP2, DUSP4, DUSP5, DUSP6, DYNLL1, DYNLRB1, DYNLT1, DYNLT3, DZIP3, E2F3, EBPL, ECE1, ECI1, EEA1, EEF1A1, EEF1B2, EEF1D, EEF2, EFHD2, EFR3A, EHD4, EID1, EIF1, EIF1AY, EIF2AK2, EIF2S3, EIF3E, EIF3F, EIF3H, EIF3I, EIF3K, EIF3L, EIF4A2, EIF4B, EIF4E3, EIF5, ELF1, ELK3, ELK4, ELMO1, ELOVL6, EMB, EMC2, EML4, EMP3, ENDOD1, ENO1, ENTPD1, EOMES, EPB41, EPS15, EPSTI1, ERAP2, ERI1, ERICH3, ERMP1, ERN1, ESD, ESF1, ETFB, ETHE1, ETNK1, ETS1, ETV6, ETV7, EVA1B, EVI2A, EVI2B, EVL, EXOSC9, EZR, F2R, F5, FABP4, FABP5, FAM110A, FAM177A1, FAM184A, FAM241A, FAM3C, FAM89A, FAM89B, FAM8A1, FANK1, FAS, FASLG, FAU, FBLN5, FBLN7, FBXO6, FBXO7, FCER1G, FCGR3A, FCHSD2, FCMR, FCRL3, FDFT1, FGFBP2, FHIT, FKBP11, FKBP1A, FKBP5, FLNA, FLOT1, FLT3LG, FMR1, FNBP1, FNDC3B, FOSL2, FOXO1, FOXP1, FOXP3, FRMD4B, FTH1, FTL, FURIN, FUT7, FUT8, FXYD5, FYB1, FYN, G3BP2, G6PD, GAB3, GABARAPL1, GABARAPL2, GABPB1, GADD45A, GADD45B, GADD45G, GALM, GALNT1, GALNT10, GALNT2, GAPDH, GBP1, GBP2, GBP3, GBP4, GBP5, GCA, GCH1, GCHFR, GCNT1, GCNT2, GDE1, GIMAP1, GIMAP2, GIMAP4, GIMAP5, GIMAP6, GIMAP7, GIMAP8, GK, GK5, GLCCI1, GLIPR1, GLIPR2, GLOD4, GLRX, GLS, GLUL, GMFG, GNA15, GNAI2, GNAQ, GNAS, GNB4, GNG5, GNGT2, GNL3, GNLY, GNPDA1, GNPTAB, GOLGA4, GOLGA8A, GOLGA8B, GOLGB1, GOLIM4, GPBP1, GPR155, GPR171, GPR174, GPR180, GPR183, GPR34, GPRIN3, GPSM3, GPX4, GPX7, GRAMD1B, GRAP2, GRK6, GSDMD, GSE1, GSTK1, GSTP1, GTF2I, GTF3C6, GTPBP1, GXYLT1, GYPC, GZMA, GZMB, GZMH, GZMK, GZMM, H1-4, H2AC20, H2AJ, H3-3B, H4C3, HABP4, HAPLN3, HAUS3, HAVCR2, HCST, HDAC7, HDIP1, HDLBP, HEBP2, HELB, HELZ2, HERC5, HERC6, HERPUD1, HEXD, HIF1A, HINT1, HIPK1, HIPK2, HIVEP2, HLA-A, HLA-B, HLA-C, HLA-DMA, HLA-DMB, HLA-DPA1, HLA-DPB1, HLA-DQA1, HLA-DQB1, HLA-DRA, HLA-DRB1, HLA-E, HLA-F, HLF, HM13, HMGA1, HMGB1, HMGN2, HNRNPA0, HNRNPA1, HNRNPA3, HNRNPAB, HNRNPDL, HNRNPH1, HNRNPLL, HOPX, HOXB2, HP1BP3, HPGD, HPRT1, HRH2, HS3ST3B1, HSH2D, HSP90AA1, HSP90AB1, HSPA1A, HSPA5, HSPA8, HSPB1, HSPD1, HSPE1, HTATIP2, HTATSF1, HTRA1, ICA1, ICAM2, ICOS, ID2, ID3, IDH2, IDH3A, IDI1, IDS, IER2, IER5, IFI16, IFI27, IFI27L2, IFI35, IFI44, IFI44L, IFI6, IFIH1, IFIT1, IFIT2, IFIT3, IFIT5, IFITM1, IFITM2, IFITM3, IFNAR2, IFNG, IFNGR2, IGBP1, IGF2R, IGFBP4, IKBKE, IKZF2, IKZF3, IKZF4, IL10, IL10RA, IL12RB2, IL15RA, IL17RE, IL18R1, IL1R1, IL1R2, IL23R, IL27RA, IL2RA, IL2RB, IL2RG, IL32, IL4I1, IL6R, IL6ST, IL7R, IMPDH2, INPP4B, INPP5D, INPP5F, IPCEF1, IQGAP1, IQGAP2, IRF1, IRF2, IRF2BP2, IRF4, IRF7, IRF8, IRF9, ISG15, ISG20, ITGA1, ITGA2, ITGA4, ITGA6, ITGAL, ITGB1, ITGB1BP1, ITGB7, ITM2A, ITM2B, ITM2C, ITPR1, IVNS1ABP, JAK2, JAKMIP2, JAML, JARID2, JMJD1C, JPT1, JUN, JUNB, JUND, KAT2B, KDM5A, KDM5B, KDM6A, KDM7A, KDSR, KIAA0040, KIAA0319L, KIF21A, KIF5C, KLF13, KLF2, KLF3, KLF6, KLHL5, KLRB1, KLRC1, KLRC2, KLRC4, KLRD1, KLRG1, KMT2A, KPNB1, KRTCAP2, L3HYPDH, L3MBTL3, LACTB, LAG3, LAIR1, LAIR2, LAMP3, LAMTOR4, LAP3, LAPTM4B, LAPTM5, LAT, LAX1, LAYN, LBH, LCK, LCP1, LDHA, LDHB, LDLRAD4, LDLRAP1, LEF1, LEPROT, LEPROTL1, LFNG, LGALS1, LGALS3, LGALS3BP, LGALS8, LGALS9, LIMA1, LIMD2, LIMS1, LITAF, LIX1L, LMNA, LMNB1, LMO4, LNPEP, LPAR6, LPCAT4, LPIN1, LPIN2, LPP, LPXN, LRBA, LRRC2, LRRC28, LRRC75A, LRRC8D, LRRFIP1, LSR, LST1, LTA, LTB, LY6E, LY96, LYAR, LYSMD2, LYST, LYZ, LZTS1, M6PR, MACF1, MAD1L1, MAF, MAGEH1, MAL, MAML2, MAN1C1, MAP2K2, MAP3K1, MAP3K8, MAP4, MAPK13, MAPKAPK3, MAST4, MAT2B, MATK, MAZ, MBD2, MBD5, MBNL2, MCL1, MCOLN2, MCTP2, MCUB, MDFIC, MDM2, ME2, MED15, MEF2A, METRNL, METTL26, METTL8, METTL9, MFHAS1, MGAT4A, MGST2, MGST3, MIA3, MICB, MIER1, MIF, MIS18BP1, MKNK2, MKRN1, MLKL, MNAT1, MORC3, MORF4L1, MPC1, MPG, MPHOSPH9, MPST, MREG, MRFAP1, MRPL33, MRPS15, MRPS33, MRPS6, MSC, MSL3, MSMO1, MSN, MT1E, MT1F, MT2A, MTERF4, MTF2, MTHFD2, MTX3, MVP, MX1, MX2, MXD1, MXD4, MXI1, MYADM, MYBL1, MYC, MYD88, MYL12A, MYL12B, MYL6, MYL6B, MYO1E, MYO1F, MYO5A, MZB1, MZT2A, N4BP1, N4BP2L2, NAA25, NABP1, NACA, NAMPT, NAP1L1, NAP1L4, NAPA, NAPG, NARF, NASP, NBDY, NBN, NCDN, NCF1, NCF4, NCKAP1L, NCOA3, NCOR1, NCR3, NDC80, NDFIP1, NDRG1, NDUFA12, NDUFA9, NDUFB2, NDUFB9, NDUFC1, NDUFV2, NECAP2, NEDD9, NELL2, NETO2, NEXN, NF1, NFATC3, NFE2L3, NFKB1, NFKB2, NFKBIA, NFKBIZ, NHP2, NIBAN1, NICOL1, NIN, NINJ2, NKG7, NLRC5, NLRP2, NMI, NOP10, NOP53, NOP58, NOSIP, NPC2, NPDC1, NPM1, NR1D1, NR1D2, NR3C1, NRIP1, NSA2, NSD3, NSF, NSMCE1, NT5C, NT5C3A, NUB1, NUCB2, NUCKS1, NUCLEOLIN, OAS1, OAS2, OAS3, OASL, OAZ1, OCIAD2, ODC1, ODF2L, OGFR, OPTN, ORMDL3, OSBPL8, OTOF, OTUD1, OTUD4, OTUD5, OTULIN, OXNAD1, P2RX5, P2RY10, PABPC1, PABPC4, PACSIN1, PAG1, PAIP2, PAK2, PARP10, PARP11, PARP12, PARP14, PARP4, PARP8, PARP9, PASK, PATL2, PAXX, PBDC1, PBXIP1, PCGF5, PCID2, PCMT1, PCNP, PCSK1N, PCSK7, PCYOX1L, PDCD1, PDCD4, PDCD5, PDE3B, PDE4B, PDE4DIP, PDE7A, PDIA6, PEBP1, PECAM1, PERP, PFDN5, PFN1, PGAM1, PGAP1, PGD, PGLS, PGM2L1, PHACTR2, PHB2, PHF11, PHLDA1, PHPT1, PHTF2, PI4K2B, PIK3AP1, PIK3IP1, PILRB, PIM1, PIM2, PIM3, PIP4K2A, PKIA, PKIG, PKM, PLAAT3, PLAAT4, PLAC8, PLAT, PLCB1, PLCG2, PLEC, PLEK, PLEKHA1, PLEKHA5, PLEKHO1, PLIN2, PLP2, PLPP1, PLSCR1, PLXND1, PMAIP1, PMF1, PML, PNISR, PNN, PNPT1, PNRC1, POU2F2, PPA1, PPARG, PPDPF, PPIA, PPIB, PPM1G, PPM1K, PPP1CA, PPP1CB, PPP1CC, PPP1R12A, PPP1R14B, PPP1R18, PPP2R2A, PPP2R2B, PPP2R5C, PPP3CA, PPP6R2, PRDM1, PRDM2, PRDX1, PRDX2, PRDX5, PRDX6, PREX1, PRF1, PRKCA, PRKCB, PRKCH, PRKD2, PRKX, PRMT2, PRPF38B, PRR5, PRXL2C, PSAP, PSIP1, PSMA1, PSMA3, PSMA4, PSMA5, PSMA6, PSMB10, PSMB3, PSMB8, PSMB9, PSME1, PSME2, PTGDR, PTGER2, PTGER4, PTGES3, PTK2B, PTMA, PTMS, PTP4A3, PTPN1, PTPN11, PTPN13, PTPN2, PTPN22, PTPN4, PTPN6, PTPRA, PTPRC, PTPRJ, PTPRN2, PTRHD1, PTTG1, PXK, PXN, PYCARD, PYHIN1, PYURF, QKI, R3HDM4, RAB11FIP1, RAB27A, RAB29, RAB33A, RAB3GAP1, RABAC1, RABGAP1L, RAC2, RACK1, RAD9A, RALA, RALGDS, RAP1A, RAP1B, RAP2B, RASGEF1B, RASGRP1, RASGRP2, RASGRP3, RASSF1, RBBP6, RBCK1, RBIS, RBL2, RBM3, RBM38, RBPJ, RCAN3, RDH10, REEP3, REEP5, RELB, RERE, RETREG1, REXO2, RFLNB, RGCC, RGL4, RGS1, RGS10, RGS16, RHBDF2, RHOA, RHOF, RHOG, RHOH, RIGI, RIN3, RIPOR2, RNASET2, RNF145, RNF149, RNF167, RNF19A, RNF213, RNH1, RORA, RORC, RPAP2, RPL10, RPL10A, RPL11, RPL12, RPL13, RPL13A, RPL14, RPL15, RPL17, RPL18, RPL18A, RPL19, RPL21, RPL22, RPL23, RPL23A, RPL24, RPL26, RPL27, RPL27A, RPL28, RPL29, RPL3, RPL30, RPL31, RPL32, RPL34, RPL35, RPL35A, RPL36, RPL36A, RPL37, RPL37A, RPL38, RPL39, RPL39L, RPL4, RPL41, RPL5, RPL6, RPL7, RPL7A, RPL8, RPL9, RPLP0, RPLP1, RPLP2, RPS10, RPS11, RPS12, RPS13, RPS14, RPS15, RPS15A, RPS16, RPS17, RPS18, RPS19, RPS2, RPS20, RPS21, RPS23, RPS24, RPS25, RPS26, RPS27, RPS27A, RPS27L, RPS28, RPS29, RPS3, RPS3A, RPS4X, RPS4Y1, RPS5, RPS6, RPS6KA5, RPS7, RPS8, RPS9, RPSA, RRBP1, RSAD2, RSL1D1, RSL24D1, RTKN2, RTP4, RTRAF, RUNX1, RUNX3, RYBP, S100A10, S100A11, S100A4, S100A6, S100A9, S100PBP, S1PR1, S1PR4, SAMD1, SAMD3, SAMD9, SAMD9L, SAMHD1, SAMSN1, SAP30, SARAF, SASH3, SAT1, SATB1, SBDS, SBK1, SCARB2, SCLT1, SCML1, SCML4, SDC4, SDCBP, SDF4, SEC11A, SEC14L1, SEC24D, SEC62, SELENOM, SELL, SELPLG, SEM1, SEPTIN1, SEPTIN11, SEPTIN2, SEPTIN7, SERF2, SERINC5, SERP1, SERPINB1, SERPINB6, SERPINB9, SESN1, SESN3, SETD1B, SETX, SFMBT2, SFT2D1, SGTB, SH2D1A, SH2D2A, SH3BGRL, SH3BGRL3, SH3KBP1, SH3YL1, SHFL, SHMT2, SIRPG, SIRT2, SIT1, SKAP2, SLA, SLA2, SLAMF1, SLAMF7, SLC12A6, SLC16A1, SLC18B1, SLC25A24, SLC25A28, SLC25A3, SLC25A5, SLC25A6, SLC27A2, SLC2A3, SLC2A4RG, SLC35E3, SLC38A1, SLC39A10, SLC40A1, SLC4A10, SLC4A7, SLC5A3, SLC66A3, SLC75A1, SLC7A5, SLFN12, SLFN12L, SLFN5, SMAD3, SMAP2, SMARCA2, SMARCA5, SMC1A, SMC4, SMCHD1, SMCO4, SMDT1, SMG1, SMOX, SMS, SNRPF, SNX18, SNX2, SNX6, SNX9, SOBP, SOCS1, SOCS2, SOCS3, SOD1, SORL1, SOS1, SOX4, SP100, SP110, SP140, SP140L, SPART, SPATS2L, SPINT2, SPN, SPOCK2, SPPL2A, SPRY1, SPTAN1, SPTBN1, SPTLC2, SQLE, SQOR, SQSTM1, SREBF2, SRGAP2, SRGAP2C, SRGAP3, SRGN, SRI, SRPK2, SRSF7, SSB, SSBP4, SSR2, ST13, ST3GAL5, ST8SIA1, STAG3, STAM, STAP1, STAT1, STAT2, STAT3, STAT4, STAU1, STING1, STK17A, STN1, STOM, STT3B, STX11, STX17, STX3, STYK1, SUB1, SUPT3H, SUSD3, SVIP, SYNE2, SYNE3, SYNJ2, SYNM, SYNRG, SYPL1, SYTL2, SYTL3, TAB2, TAF4B, TAGAP, TAGLN2, TALDO1, TANK, TAP1, TAP2, TAPBP, TARBP1, TARS3, TASL, TBC1D1, TBC1D10C, TBC1D4, TBCA, TBCB, TBCD, TBX21, TBXAS1, TC2N, TCAF1, TCEA3, TCEAL4, TCF7, TDRD3, TDRD7, TENT4A, TENT5C, TERF2IP, TES, TESPA1, TFRC, TGFB1, TGFBR2, THADA, THEM4, THEMIS, THOC3, TIGIT, TIMD4, TIMP1, TIPARP, TIPIN, TKT, TLE1, TLE5, TLK1, TLN1, TMBIM6, TMED8, TMEM123, TMEM126B, TMEM140, TMEM154, TMEM170A, TMEM258, TMEM50A, TMEM65, TMIGD2, TMPO, TMSB10, TMSB4X, TMT1A, TMX1, TNF, TNFAIP3, TNFAIP8, TNFRSF14, TNFRSF18, TNFRSF1B, TNFRSF25, TNFRSF4, TNFRSF9, TNFSF10, TNFSF12, TNFSF13B, TNFSF14, TNFSF8, TNIK, TNIP3, TNK2, TOMM20, TOMM7, TOP1, TOX, TOX2, TP53INP1, TPD52, TPM3, TPM4, TPP1, TPST2, TPT1, TRABD2A, TRADD, TRAF3IP3, TRAF5, TRAFD1, TRAK2, TRAM1, TRANK1, TRAPPC6A, TRAT1, TRIB2, TRIM14, TRIM21, TRIM22, TRIM25, TRIM26, TRIM38, TRIM5, TRIM56, TRIM69, TRPC4AP, TRPS1, TSC22D3, TSHZ2, TSPAN14, TSPAN2, TSPAN5, TSPO, TSTD1, TTC16, TTC39B, TTC39C, TTN, TUBA1A, TUBA1B, TUBA1C, TUBA4A, TUBB4B, TULP4, TUT7, TXK, TXN, TXNDC17, TXNIP, TYMP, TYROBP, UBA52, UBA6, UBALD2, UBB, UBC, UBE2B, UBE2E3, UBE2L6, UBE2N, UBR2, UBXN4, UCP2, UGCG, UGP2, UPP1, UQCRB, UQCRH, URI1, USP1, USP11, USP15, USP18, USP25, USP28, USP36, UTRN, UXS1, UXT, VAMP4, VAMP5, VAMP8, VAV3, VCP, VCPIP1, VIM, VMP1, VPS37B, VSIR, WARS1, WASHC4, WDFY1, WDFY2, WDR1, WIPF1, XAF1, XBP1, XCL1, XCL2, XIAP, XRN1, YARS1, YBX1, YBX3, YEATS2, YPEL1, YPEL2, YPEL3, YPEL5, YWHAB, YWHAH, YWHAQ, ZBP1, ZBTB16, ZBTB20, ZBTB32, ZBTB38, ZBTB7A, ZC2HC1A, ZC3H12D, ZC3H7A, ZC3HAV1, ZCCHC17, ZCCHC2, ZEB2, ZFP36L1, ZFP36L2, ZMAT1, ZNF101, ZNF107, ZNF207, ZNF267, ZNF292, ZNF652, ZNF683, ZNF791, ZNFX1, ZNRF1, ZNRF2, ZYX
